Paper: PMC5957753
Source: Rummagene, which extracts columns of genes from supplementary tables. Genes are given as human symbols even where the study used another organism, and not in the table's order.

Column: mmc2.xlsx-Final_VariantList_Rare_ACMonly-GENE
Caption: Online Table 7
Genes (33): SGCB, PKP2, LMNA, ACTN2, SDHA, DMD, VCL, LAMA4, MYPN, DTNA, PRDM16, JUP, MYBPC3, LDB3, CSRP3, BAG3, TNNI3, DSG2, DSC2, SGCG, DOLK, NEXN, SCN5A, DSP, MYH7, MYH6, TMPO, ALMS1, TTN, LAMA2, RBM20, ILK, CAVIN4

Column: mmc2.xlsx-List_of_genes_tested-Unnamed_0
Caption: Online Table 7
Genes (60): TCAP, MYH6, CRYAB, TXNRD2, DSP, CAVIN4, RBM20, DMD, SGCD, CSRP3, ACTA1, MYBPC3, SGCG, SGCB, DSC2, LDB3, HADHA, FHL2, LAMP2, NEXN, EMD, JUP, FKRP, TPM1, PDLIM3, SCN5A, TNNC1, LMNA, PKP2, LAMA2, MYPN, TTN, LAMA4, TMPO, BAG3, DNAJC19, HFE, EYA4, PLN, ILK, DTNA, DSG2, ACTN2, ABCC9, ACTC1, DES, SDHA, TNNI3, GATAD1, ANKRD1, DOLK, TBX20, TNNT2, CTF1, ALMS1, FKTN, MYH7, VCL, PRDM16, NPPA

Column: mmc1.docx-0-Gene_symbol
Caption: Online Data
Genes (9): TNNT2, LMNA, TNNC1, SCN5A, BAG3, MYH7, TCAP, DSP, TTN

Column: mmc1.docx-3-Gene
Caption: Online Data
Genes (8): LMNA, TCAP, BAG3, TNNT2, SCN5A, DSP, TTN, MYH7
